Paper: PMC8792008
Gene lists read by software from the paper's tables and supplementary files (Rummagene). Names were converted to human gene symbols, whatever the organism studied; row order is not kept.

Column: 41467_2022_28130_MOESM3_ESM.xlsx-Fig1d-Fig_1d_List_of_variables_that_are_most_significantly_correlated_with_LD1
Genes (17): CXCL8, CCL5, GZMB, CXCR3, IL21R, IL2RA, GATA3, IL21, FOXP3, CCL4, CCL3, ICOS, IL2RB, IFNG, EOMES, IL7R, TBX21

Column: 41467_2022_28130_MOESM3_ESM.xlsx-Supp_Fig2a-Unnamed_3; 41467_2022_28130_MOESM3_ESM.xlsx-Supp_Fig2b-Unnamed_3
Genes (42): CXCR3, CXCR5, ICOS, IL21, MAF, CD274, BCL6, IFNG, IL10, ZBTB7B, RORC, CCR4, IL12RB2, GATA3, CCL4, IL21R, FAS, BST2, CTLA4, IL15RA, CCR5, IL2RB, CD40, GZMB, FOXP3, CD40LG, PRDM1, PRF1, IL7R, CCR6, FASLG, SERINC5, APOBEC3G, MX2, IL2RA, CCL3, CXCL8, LAG3, EOMES, CCL5, TBX21, BATF

Column: 41467_2022_28130_MOESM3_ESM.xlsx-Supp_Fig2d-Unnamed_3
Genes (5): CCR5, CXCR5, CD8A, CCR7, CXCR3
